Gene lists read by software from the paper's tables and supplementary files (Rummagene). Names were converted to human gene symbols, whatever the organism studied; row order is not kept.

Genes (29): ABL1 AKT1 CHUK CSF1R EGFR ELANE F10 F2 FYN IGF1R INSR KARS1 KIT LCK MAPK1 MAPK3 MMP14 MMP2 MMP3 MMP9 PDGFRA PDGFRB PDPK1 PLG PRKAA1 PRKCA PRKCB RET SRC
Column: srep20558-s9.xls-Supplementary_Table_S8e-Unnamed_3
Caption: Supplementary Table S8

Genes (45): ABL1 ABL2 AKT1 ALK BRAF CHUK CSF1R EGFR ERBB2 F11 F2 F7 FGFR1 FGFR3 FGFR4 FYN GRK2 GRK3 IKBKB KARS1 KIT LCK MAPK1 MAPK3 MMP1 MMP12 MMP13 MMP14 MMP16 MMP2 MMP9 PDGFRA PDGFRB PDPK1 PLG PRKAA1 PRKCA PRKCB PROC PTK2B RAF1 RET SRC TNK2 YES1
Column: srep20558-s9.xls-Supplementary_Table_S8e-Unnamed_4
Caption: Supplementary Table S8

Genes (247): ABL1 ABL2 ACE2 ACVRL1 ADAM12 ADAM15 ADAM17 ADAM8 ADAM9 AGA AKAP8 AKT1 AKT3 ALK ANTXR1 ARAF ATM AURKA AURKB AXL BACE1 BCR BLK BLVRA BMPR1A BMX BRAF BRSK1 BTK BUB1 CAMK2B CAMK2D CAMK2G CAMKK2 CAPN1 CAPN2 CASP8 CASP9 CDC42BPA CDC42BPB CDK1 CDK2 CDK3 CDK5 CDK6 CDK9 CDKL5 CERT1 CHUK CILK1 CIT CLK2 CMA1 CMPK1 CPA6 CSF1R CSK CSNK1A1 CSNK1A1L CSNK2A2 CSNK2B CTSK CYLD DPP8 DYRK1A DYRK2 DYRK3 EEF2K EGFR EIF2AK2 EIF2AK3 ENPP3 EPHA2 EPHA3 EPHA5 EPHA7 EPHA8 EPHB1 EPHB2 EPHB3 EPHB4 ERBB2 ERBB3 ERBB4 FER FES FGFR1 FGFR2 FGFR3 FGFR4 FGR FLT1 FLT3 FLT4 FRK FYN GRK2 GRK3 GRK5 GSK3A GSK3B GUK1 HCK HIPK2 HIPK3 HSPA5 HTRA2 IKBKB ILK JAK1 JAK2 JAK3 KARS1 KDR KIT LATS1 LATS2 LCK LIMK1 LIMK2 LMTK2 LRRK2 LTA4H LYN MALT1 MAP2K1 MAP2K6 MAP3K2 MAP3K3 MAP3K4 MAP3K5 MAP3K8 MAP4K1 MAP4K3 MAP4K4 MAP4K5 MAPK1 MAPK11 MAPK12 MAPK3 MAPK4 MAPK6 MAPKAPK2 MAPKAPK3 MARK2 MARK3 MELK MERTK MET MME MMP12 MMP16 MMP2 MOK MST1R MUC1 MYLK NEK1 NEK2 NEK9 NME1 NME2 NR4A3 NTRK1 NTRK2 PAK2 PAK5 PARK7 PDGFRA PDGFRB PDPK1 PIK3CB PIK3R1 PIKFYVE PITRM1 PKD1 PLAU PLK1 PLK2 PLK3 PMPCB PRKAA1 PRKACB PRKAR1A PRKCA PRKCB PRKCD PRKCG PRKCI PRKCQ PRKCZ PRKD1 PRKD2 PRKDC PRP4K PRSS3 PSEN1 PSMD14 PTK2 PTK2B PTK6 RAF1 RET RIPK1 RIPK2 RNPEP ROCK2 RPS6KA1 RPS6KA2 RPS6KA3 RPS6KA4 RPS6KA5 SGK1 SRC SRPK1 SRPK2 STAMBP STK39 STK4 SYK TAF1 TAOK2 TEC TEK TGFBR2 TGM2 THOP1 TLL2 TNIK TNIP1 TNK2 TPP2 TPSB2 TRIO TRPM6 TTK TTN TXK TYK2 TYRO3 USP11 USP4 USP8 WNK1 XPNPEP1 YES1 ZAP70
Column: srep20558-s9.xls-Supplementary_Table_S8f-Unnamed_1
Caption: Supplementary Table S8

Genes (35): ABL1 AKT1 CHUK CSF1R CTSD EGFR ELANE F10 F2 FYN HPN IGF1R INSR KARS1 KIT LCK MAPK1 MAPK3 MMP1 MMP13 MMP14 MMP19 MMP2 MMP26 MMP3 MMP7 MMP9 PDGFRB PDPK1 PLG PRKAA1 PRKCA PRKCB RET SRC
Column: srep20558-s9.xls-Supplementary_Table_S8f-Unnamed_3
Caption: Supplementary Table S8

Genes (48): ABL1 ABL2 AKT1 ALK BRAF CHUK CSF1R EGFR ERBB2 F11 F2 F7 FGFR1 FGFR3 FGFR4 FYN GRK2 GRK3 IKBKB KARS1 KIT LCK MAPK1 MAPK3 MMP1 MMP12 MMP13 MMP14 MMP16 MMP2 MMP7 MMP8 MMP9 PDGFRA PDGFRB PDPK1 PLAU PLG PRKAA1 PRKCA PRKCB PROC PTK2B RAF1 RET SRC TNK2 YES1
Column: srep20558-s9.xls-Supplementary_Table_S8f-Unnamed_4
Caption: Supplementary Table S8

Genes (53): ABL1 AKAP8 AKT1 BMX CAPN1 CASP2 CASP3 CASP6 CASP7 CASP8 CASP9 CHUK CSF1R EIF2AK2 ERBB2 ESPL1 FGFR1 FYN GRK2 GSK3B HTRA2 ILK INSR KIT LYN MAP2K1 MAP2K2 MAP4K1 MAPK3 MET MME MMP2 MST1 MUC1 PAK2 PKN1 PKN2 PRKCA PRKCD PRKCQ PRKD1 PRKDC PSEN1 PTK2 RIPK1 ROCK1 RPS6KA1 RPS6KA3 STK24 STK4 TGM2 TNIP1 WEE1
Column: srep20558-s4.xls-Supplementary_Table_S3-Supplementary_Table_S3_Motif_III_identified_with_the_FANMOD_tool_The_detailed_information_about_member_proteins_of_motif_III
Caption: Supplementary Table S3

Genes (40): ABL1 AKT1 ATM AURKA AURKB CAPN1 CAPN2 CASP3 CASP7 CASP8 CASP9 CDK1 CDK5 CSNK2A1 EGFR EIF2AK2 ERBB2 FYN GSK3B GZMB IGF1R ILK INSR KLKB1 LYN MAP2K1 MAP2K2 MAPK1 MAPK14 MAPK3 MMP2 NUAK1 PAK4 PRKCA PRKCD PRKCZ PRKDC RPS6KA3 STK24 STK3
Column: srep20558-s4.xls-Supplementary_Table_S3-Unnamed_1
Caption: Supplementary Table S3

Genes (55): ABL1 ADAM17 AKT3 ARRB1 ATM AURKA CAMK2A CAMK2D CAMKK1 CAPN1 CAPN2 CASP10 CASP2 CASP3 CASP6 CASP7 CASP8 CASP9 CDK1 CDK2 CSNK2A1 DYRK1A EPHA4 FURIN GSK3B HGFAC HMBS KARS1 MAPK10 MAPK14 MAPK8 MAPKAPK3 MMP2 PAK2 PAK4 PDGFRB PRKAA1 PRKACA PRKCA PRKCB PRKCD PRKCE PRKCG PRKCZ PRKD1 PTK2 RAF1 RET RPS6KA1 RPS6KA3 RPS6KB1 SRC STK3 STK4 USP8
Column: srep20558-s4.xls-Supplementary_Table_S3-Unnamed_2
Caption: Supplementary Table S3

Genes (363): A2M ABCA1 ABCC8 ABL1 ABL2 ACACA ACACB ACADSB ACAT1 ACE ACE2 ACSL3 ACSL4 ADA ADH1C ADRA1B ADRA2A ADRB1 ADRB2 AGTR1 AHR AKR1C1 AKR1C2 AKT1 ALDH1A1 ALDH1A2 ALDH2 ALDH7A1 ALKBH2 ALOX5 ANXA1 AR ASNS ATIC ATP1A1 BCAT1 BCL2 BLVRB BRAF C1QA C1QB C1QC C1R C1S CA10 CA2 CACNA1A CACNA1B CACNA1C CACNA1S CACNB1 CACNB2 CACNB3 CALR CALY CARS1 CCND1 CD247 CD3D CD3E CD3G CD86 CDH5 CDO1 CFTR CHD1 CHRM2 CHRNA3 CHRNA6 CHRNA7 CHRNB1 CHRND CHRNE CHRNG CHUK CKB CKM CMPK1 COL1A1 COL1A2 COL2A1 COL3A1 COMT CPE CPT1A CSAD CSF1R CSF2RB CTSD CYP11A1 CYP17A1 CYP19A1 DCK DDR1 DGKA DLG4 DNMT1 DNPEP DPP4 DRD1 DRD2 DRD3 EDNRB EGF EGFR EGLN2 ENPEP EPHA2 EPRS1 ERBB2 ESR1 ESR2 F10 F9 FASN FCGR2B FCGR2C FGA FGF2 FGFR2 FKBP1A FLT1 FLT3 FLT4 FPR1 FYN GABBR1 GABRA1 GABRA6 GABRB1 GABRB2 GABRG2 GABRG3 GABRQ GABRR1 GAD1 GART GCLC GJA1 GLO1 GLRA1 GLS GLUD1 GLUD2 GLUL GOT1 GOT2 GPRC5A GRIA1 GRIA2 GRIA3 GRIK2 GRIK4 GRIN1 GRIN2A GRIN2B GRIN2D GRM1 GRM4 GRM5 GSR GSS GSTP1 HDAC2 HRH1 HSP90AA1 HTR2C HTR6 ICAM1 IDE IFNAR1 IFNAR2 IGF1R IGFBP7 IKBKB IL1B IL1R1 IL2RA IL2RB IL2RG IMPDH2 INSR ITGA4 ITGB2 ITGB3 JUN KARS1 KCND2 KCND3 KCNE1 KCNH2 KCNJ1 KCNJ8 KCNK3 KCNMA1 KCNQ1 KCNQ2 KDR KIT KRT8 LCK LCT LDLR LHCGR LIG1 LIG3 LIPF LRP2 M6PR MAOA MAP1A MAP2 MAPK1 MAPK3 MCCC1 MMP2 MMP9 MPO MS4A1 MS4A2 MTOR NFKB1 NNMT NOS2 NPPB NPR1 NR1I2 NR3C1 NTRK1 NTRK2 OAT OPRD1 OPRM1 OTC PAH PCSK1 PCSK2 PCYT1A PCYT1B PDE10A PDE1B PDE2A PDE3A PDE4A PDE4B PDE4D PDE5A PDE7B PDE8A PDGFRA PDGFRB PDPK1 PFAS PGD PGR PIK3R1 PIK3R2 PIK3R3 PLA2G4A PLAU PLD1 PLD2 PLIN3 POLA1 POLA2 POLB POLE POLE2 POLE3 POLE4 POMC PPARA PPARG PPIA PPP2CA PPP2CB PRG2 PRKAA1 PRKAB1 PRKCA PRKCB PROC PROS1 PSAT1 PSMB1 PSMB5 PSMD1 PSMD2 PTGER4 PTK2B RAF1 RARA RARG RB1 REN RHO RRM1 RRM2 RRM2B RXRA RYR1 SCN11A SCN2A SCN4A SCN5A SCNN1A SCNN1G SDC2 SEC14L2 SELP SERPINC1 SI SLC12A1 SLC12A2 SLC12A3 SLC12A4 SLC12A6 SLC12A7 SLC1A1 SLC1A2 SLC1A3 SLC1A6 SLC25A2 SLC6A1 SLC6A2 SLC6A3 SLC6A4 SLC7A11 SLC7A2 SLC8A1 SLC9A1 SMPD1 SOAT1 SRC SST STAT5B SYTL4 TACR1 THRA THRB TNF TNFRSF1B TNFSF11 TOP1 TOP1MT TOP2A TOP2B TPH1 TPH2 TRPV1 TUBA1A TUBA4A TUBB TUBB1 TUBG1 TXNRD1 TYMS TYR VDR VTN WARS1 WARS2 YES1
Column: srep20558-s10.xls-Supplementary_Table_S9-Unnamed_2
Caption: Supplementary Table S9

Genes (321): ABL1 ABL2 ACE2 ACVR1C ADAM10 ADAM15 ADAM17 ADAM33 ADAM8 ADAM9 ADAMTS1 ADAMTS2 ADAMTS4 ADAMTS5 AKT1 AKT2 AOPEP ARRB1 ATG4A ATG4B ATM ATR AURKA AURKB AURKC BACE1 BACE2 BAZ1B BLMH BMPR1B BMX BTK C1S C2 CAMK2A CAMK2B CAMK2D CAMK2G CAMK2N2 CAPN1 CAPN2 CAPN3 CASK CASP1 CASP10 CASP2 CASP3 CASP4 CASP6 CASP7 CASP8 CASP9 CDK1 CDK11A CDK2 CDK20 CDK5 CDK6 CDK7 CDK8 CELA1 CELA2A CFD CFI CHEK1 CHEK2 CHUK CLK1 CLK2 CMA1 CORIN CPA4 CPA6 CPE CPM CPZ CSF1R CSNK1A1 CSNK1D CSNK1E CSNK1G1 CSNK1G2 CSNK1G3 CSNK2A1 CSNK2A2 CTRC CTSA CTSB CTSD CTSE CTSG CTSH CTSK CTSL CTSS CTSV CYLD DAPK1 DMPK DPP4 DPP7 DPP8 DPP9 DYRK1A ECE1 ECE2 EGFR EIF2AK1 ELANE ENPEP EPHA4 ERBB2 F12 F2 FURIN FYN GRK3 GRK5 GSK3A GSK3B GZMA GZMB GZMH GZMK GZMM HCK HGFAC HIPK2 HMBS HTRA1 HTRA2 IDE IGF1R IKBKB ILK INSR IRAK1 IRAK4 ITK JAK2 JAK3 KARS1 KEL KIT KLK13 KLK14 KLK2 KLK4 KLK5 KLKB1 LATS2 LCK LGMN LNPEP LYN MAP2K3 MAP2K4 MAP2K6 MAP2K7 MAP3K10 MAP3K11 MAP3K12 MAP3K20 MAP3K3 MAP3K5 MAP3K6 MAP3K7 MAP3K8 MAP4K1 MAP4K4 MAP4K5 MAPK1 MAPK10 MAPK11 MAPK13 MAPK14 MAPK8 MAPK9 MAPKAPK2 MAPKAPK5 MARK2 MATK MBTPS1 MBTPS2 MELK MEP1B MET MME MMEL1 MMP1 MMP12 MMP14 MMP2 MMP20 MMP25 MMP3 MMP7 MMP9 MOK MTOR NAPSA NEK2 NRDC PAK1 PAK2 PAK4 PAK5 PAPPA PASK PCSK1 PCSK5 PCSK6 PCSK7 PDGFRA PDGFRB PDK1 PDK2 PDK3 PDK4 PGC PHEX PHKG2 PIGK PIK3CA PIK3CD PIM1 PIM2 PIM3 PITRM1 PKN1 PLAT PLAU PLG PLK1 PLK3 PLK4 PMPCB PRCP PREP PRKAA1 PRKAA2 PRKACA PRKACB PRKACG PRKAR1A PRKCA PRKCB PRKCD PRKCE PRKCG PRKCH PRKCQ PRKCZ PRKD1 PRKDC PRKG1 PRKG2 PRKX PRP4K PRSS1 PRSS2 PRSS3 PRSS8 PRTN3 PTK2 PTK6 RAF1 RCE1 RET RNPEP ROCK1 RPS6KA1 RPS6KA3 RPS6KA4 RPS6KA5 RPS6KB1 RPS6KB2 SENP1 SENP3 SENP8 SGK1 SIKE1 SLC7A6OS SMG1 SRC ST14 STK11 STK16 STK24 STK3 STK4 SYK TASP1 TBK1 TEC TESK2 TGFBR2 THOP1 TLK1 TLK2 TLL1 TMPRSS11D TMPRSS15 TMPRSS2 TMPRSS7 TPP1 TPP2 TPSAB1 TRPM7 TTK TTN TYK2 UCHL5 UFSP2 UHMK1 USP18 USP8 VRK2 XPNPEP1 XPNPEP2 YES1
Column: srep20558-s10.xls-Supplementary_Table_S9-Unnamed_4
Caption: Supplementary Table S9

Genes (176): AAK1 ABL1 ABL2 ACE2 ADAM12 ADAM17 ADAM8 ADAM9 AKT1 ATM AURKA BACE1 BAZ1B BMPR1B BRAF BRSK1 BRSK2 BTK BUB1 CAMK2A CAMK2G CAMK4 CAMKK1 CAPN1 CAPN2 CASP1 CASP10 CASP2 CASP3 CASP6 CASP7 CASP8 CASP9 CDK1 CDK2 CDK4 CDK6 CFB CHEK1 CHUK CLK1 CLK2 CLK3 CMA1 CPA6 CSF1R CSNK1A1 CSNK2A1 CTSB CTSK DAPK1 DAPK2 EGFR EIF2AK2 EIF2AK3 EPHA4 EPHB1 EPHB2 ERBB2 ERBB3 ESPL1 F2 F9 FGFR1 FURIN FYN GRK2 GSK3A GSK3B HABP2 HCK HGFAC HIPK2 HMBS HTRA2 IGF1R IKBKB IKBKG INSR ITK JAK2 KARS1 KIT LATS1 LCK LIMK1 LNPEP LTA4H LYN MAP2K1 MAP2K4 MAP2K6 MAP3K1 MAP3K2 MAP3K5 MAP4K4 MAPK10 MAPK11 MAPK12 MAPK14 MAPK3 MAPK6 MAPK8 MAPK9 MAPKAPK3 MARK2 MEP1B MET MME MMP12 MMP14 MMP2 MMP9 NEK2 NR4A3 PAK2 PAK4 PARK7 PDGFRA PDGFRB PIK3CG PIM2 PITRM1 PKD1 PKD2 PLAU PLG PLK1 PMPCB PRKAA1 PRKCA PRKCB PRKCD PRKCE PRKCG PRKCH PRKCI PRKCQ PRKCZ PRKD1 PRKDC PSEN1 PSMA4 PTK2 RAF1 RET RIPK1 RNPEP ROCK1 RPLP0 RPS6KA1 RPS6KA3 RPS6KB1 RPS6KB2 SENP3 SGK1 SIK1 SRC ST14 STK11 STK26 STK4 SYK TGFBR1 TGFBR2 TGM2 THOP1 TNIK TNIP1 TP53RK TPP1 USP8 VRK1 WEE1 WNK1 ZAP70
Column: srep20558-s10.xls-Supplementary_Table_S9-Unnamed_5
Caption: Supplementary Table S9

Genes (143): ABL1 ABL2 ADAM10 ADAM17 ADAM33 AKT1 AKT2 AKT3 ARRB1 ATM AURKA AURKB BRAF BTK C1S CAMK2G CAPN1 CAPN2 CASP10 CASP2 CASP3 CASP4 CASP6 CASP7 CASP8 CASP9 CDC42BPA CDK1 CDK2 CDK9 CHUK CLK1 CPA6 CPE CPM CSF1R CSNK1D CSNK2A1 CSNK2A2 CTSD DMPK DNPEP DPP4 EGFR ELANE ENPEP EPHA2 EPHA4 ERBB4 F10 FLT3 FLT4 FURIN FYN GRK2 GSK3B GZMA GZMB GZMK HMBS HTRA2 IDE IGF1R IKBKB INSR ITK JAK3 KARS1 KIT LCK LYN MAP2K1 MAP2K2 MAP2K4 MAP3K3 MAP3K8 MAPK1 MAPK11 MAPK12 MAPK14 MAPK3 MAPK8 MAPK9 MAPKAPK2 MAPKAPK3 MET MMP14 MMP2 MMP3 MMP9 MOK MTOR MUC1 NEK2 PAK2 PAK4 PCSK1 PCSK2 PDGFRB PDK1 PDPK1 PIM2 PLG PMPCB PRKAA1 PRKAA2 PRKACA PRKACB PRKAR1A PRKCA PRKCB PRKCD PRKCE PRKCG PRKCH PRKCQ PRKCZ PRKD1 PRKDC PRKG1 PRSS2 PRSS8 PTK2B RAF1 ROCK1 ROCK2 RPS6KA3 RPS6KB1 SGK3 SLC7A6OS SRC ST14 STK11 STK24 STK3 SYK TGFBR2 TLK1 TTK USP11 USP8 WNK1 YES1
Column: srep20558-s10.xls-Supplementary_Table_S9-Unnamed_7
Caption: Supplementary Table S9

Genes (163): ABL1 ABL2 ACE2 ADAM12 ADAM15 ADAM17 ADAM8 ADAM9 ADD1 AKT1 ALDH1A2 APEH ARRB1 ASMTL ATM AURKA BACE1 BLVRA BRAF BTK CACNA1S CAMK2A CAPN1 CAPN2 CASP10 CASP2 CASP3 CASP6 CASP7 CASP8 CASP9 CDK2 CDK4 CFB CHUK CMA1 CPA6 CSF1R CSNK2A1 CTSB CTSK CYLD DDR1 DNPEP DPP3 DPP8 ECE1 ECE2 EGFR EPHA4 EPHB1 ERBB2 ERBB4 ESPL1 F2 F9 FBN1 FURIN FYN GRK2 GSK3A GSK3B H1-5 HABP2 HCK HGFAC HMBS HTRA2 IGF1R IKBKB IKBKG INSR JAK2 KARS1 KCNJ8 KIT KRT8 KSR1 LCK LIMK1 LTA4H LYN MALT1 MAP2K1 MAP3K1 MAPK1 MAPK3 MAPK8 MEP1B MET MME MMP12 MMP14 MMP16 MMP2 MMP9 MUC1 NEK2 NONO NR1I2 PAK2 PAK4 PAPPA2 PARK7 PDE4B PDGFRB PITRM1 PKD1 PLAU PLG PLK1 PMPCB PPIL3 PRKAB1 PRKCA PRKCB PRKCD PRKCG PRKCH PRKCQ PRKCZ PRKD1 PRKDC PRSS3 PSEN1 PSMD14 PTK2 RAF1 RB1 RET RIPK1 RNPEP ROCK1 ROCK2 RPS6KA1 RPS6KA3 RPS6KB1 RPS6KB2 SEC14L2 SENP3 SGK1 SLC1A3 SRC SRPK2 STAMBP STK11 STK26 STK39 TGFBR2 TGM2 THOP1 TLL2 TNIP1 TPP2 TPSB2 USP11 USP28 USP4 USP8 USP9X WEE1 WNK1 XPNPEP1
Column: srep20558-s10.xls-Supplementary_Table_S9-Unnamed_8
Caption: Supplementary Table S9

Genes (426): A2M ABCA1 ABCC8 ABL1 ABL2 ACACA ACACB ACADSB ACAT1 ACE ACE2 ACSL3 ACSL4 ADA ADAM17 ADAM8 ADAM9 ADH1C ADRA1B ADRA2A ADRB1 ADRB2 AGT AGTR1 AHR AKR1C1 AKR1C2 AKT1 AKT1S1 ALDH1A1 ALDH1A2 ALDH2 ALDH7A1 ALKBH2 ALOX5 ANXA1 APEH APP AQP2 AR ASNS ATIC ATP1A1 BAD BCAT1 BCL2 BEGAIN BLVRB BRAF C1QA C1QB C1QC C1R C2 CA10 CA2 CACNA1A CACNA1B CACNA1C CACNA1S CACNB1 CACNB2 CACNB3 CALR CALY CAMKK2 CAPN1 CAPN2 CARS1 CASP3 CASP8 CASP9 CAT CCL21 CCND1 CD247 CD3D CD3E CD3G CD86 CDH5 CDK4 CDO1 CFTR CHD1 CHGA CHRM2 CHRNA3 CHRNA6 CHRNA7 CHRNB1 CHRND CHRNE CHRNG CHUK CKB CKM CLDN4 CMPK1 COL1A1 COL1A2 COL2A1 COL3A1 COMT CORO1B CPE CPT1A CSAD CSF1R CSF2RB CSNK2A1 CXCL12 CYLD CYP11A1 CYP17A1 CYP19A1 DCK DDR1 DGKA DLG4 DNMT1 DNPEP DRD1 DRD2 DRD3 EDNRB EGF EGFR EGLN2 EIF4B EPHA2 EPHA4 EPRS1 ERBB2 ESPL1 ESR1 ESR2 EZR F10 F9 FASN FCGR2B FCGR2C FGA FGF2 FGFR2 FKBP1A FLT1 FLT3 FLT4 FPR1 FRMD3 FYN GABBR1 GABRA1 GABRA6 GABRB1 GABRB2 GABRG2 GABRG3 GABRQ GABRR1 GAD1 GART GCLC GJA1 GLO1 GLRA1 GLS GLUD1 GLUD2 GLUL GNRH1 GOT1 GOT2 GPRC5A GRIA1 GRIA2 GRIA3 GRIK2 GRIK4 GRIN1 GRIN2A GRIN2B GRIN2D GRM1 GRM4 GRM5 GSK3A GSR GSS GSTP1 HABP2 HDAC2 HGFAC HMOX1 HRH1 HSP90AA1 HSPG2 HTR2C HTR6 HTRA2 HTT ICAM1 IFNAR1 IFNAR2 IGF1R IGFBP7 IKBKB IL1B IL1R1 IL2RA IL2RB IL2RG IMPDH2 INS INSR IRS1 IRS2 ITGA4 ITGB2 ITGB3 JUN KARS1 KCND2 KCND3 KCNE1 KCNH2 KCNJ1 KCNJ8 KCNK3 KCNMA1 KCNQ1 KCNQ2 KDR KIT KRT8 LATS1 LCK LCT LDLR LHCGR LIG1 LIG3 LIPF LRP2 LYN M6PR MAOA MAP1A MAP2 MAPK1 MAPK3 MCCC1 MMP14 MMP2 MMP9 MPO MS4A1 MS4A2 MTOR MYC NFKB1 NNMT NOS2 NPPB NPR1 NR1I2 NR3C1 NTRK1 NTRK2 OAT OPRD1 OPRM1 OTC PAH PAK1 PAK2 PARK7 PCYT1A PCYT1B PDE10A PDE1B PDE2A PDE3A PDE4A PDE4B PDE4D PDE5A PDE7B PDE8A PDGFRA PDGFRB PDPK1 PDYN PFAS PGD PGR PIK3R1 PIK3R2 PIK3R3 PKD1 PLA2G4A PLAU PLD1 PLD2 PLEC PLIN3 POLA1 POLA2 POLB POLE POLE2 POLE3 POLE4 POMC PPARA PPARG PPIA PPP2CA PPP2CB PRG2 PRKAA1 PRKAB1 PRKCA PRKCB PRKCH PRKD1 PRKDC PROC PROS1 PSAT1 PSMB1 PSMB5 PSMD1 PSMD2 PTGER4 PTK2B RAF1 RARA RARG RB1 REN RHO ROCK1 RRM1 RRM2 RRM2B RUNX2 RXRA RYR1 SCN11A SCN2A SCN4A SCN5A SCNN1A SCNN1G SDC2 SEC14L2 SELP SERPINC1 SH3GL2 SHC1 SI SLC12A1 SLC12A2 SLC12A3 SLC12A4 SLC12A6 SLC12A7 SLC1A1 SLC1A2 SLC1A6 SLC25A2 SLC6A1 SLC6A2 SLC6A3 SLC6A4 SLC7A11 SLC7A2 SLC8A1 SLC9A1 SMPD1 SOAT1 SPEN SRC SST STAMBP STAT5B STK24 SYTL4 TACR1 TGFBR2 THRA THRB TNF TNFRSF1B TNFSF11 TNIP1 TOP1 TOP1MT TOP2A TOP2B TPH1 TPH2 TPP2 TRIP4 TRPV1 TUBA1A TUBA4A TUBB TUBB1 TUBG1 TXNRD1 TYMS TYR UBC USP11 USP8 VDR VTN WARS1 WARS2 WNK1 WRN YES1
Column: srep20558-s10.xls-Supplementary_Table_S9-Unnamed_9
Caption: Supplementary Table S9

Genes (33): ABL1 ADAM12 ADAM15 AKT1 CASP1 CASP3 CASP7 CASP8 CASP9 CDK1 CDK11A CDK11B CSNK2A1 EIF2AK2 EPHB2 FYN GSK3B GZMB LYN MAP2K1 MAPK1 MET METAP2 MUC1 PAK2 PRKACA PRKCA PRKCD PRKCZ PRKDC PSEN1 SRC STK24
Column: srep20558-s3.xls-Supplementary_Table_S2-Supplementary_Table_S2_Motif_II_identified_with_the_FANMOD_tool_The_detailed_information_about_member_proteins_of_motif_II
Caption: Supplementary Table S2

Genes (43): ABL1 AKT1 AURKA CASP3 CASP6 CASP7 CASP8 CASP9 CDK1 CDK11A CDK2 CHUK CSNK2A1 EGFR ERBB2 ERBB4 FYN GSK3B GZMB HCK IGF1R IKBKB INSR LCK LYN MAP2K2 MAP3K14 MAP4K4 MAPK1 MET MME MMP2 PAK2 PDGFRB PRKACA PRKCA PRKCD PRKCG PRKCZ PRKDC SRC STK24 STK3
Column: srep20558-s3.xls-Supplementary_Table_S2-Unnamed_1
Caption: Supplementary Table S2

Genes (47): ABL1 ADAM15 AKT1 ATM BMX CAPN1 CASP2 CASP3 CASP7 CASP8 CASP9 CDK11B CHUK EGFR EIF2AK2 ERBB2 ERBB3 ESPL1 FYN GSK3B HCK IKBKB IKBKG ILK LCK MAP4K1 MAP4K4 MAPK3 MET MMP9 MUC1 PDGFRB PIK3R1 PKN1 PKN2 PRKCD PRKCZ PRKD1 PSEN1 PTK2 RAF1 SRC STK3 STK4 WEE1 YES1 ZAP70
Column: srep20558-s3.xls-Supplementary_Table_S2-Unnamed_2
Caption: Supplementary Table S2

Paper: PMC4744934 (part 2 of 2)
